Paper: PMC13802730
Source: Rummagene, which extracts columns of genes from supplementary tables. Genes are given as human symbols even where the study used another organism, and not in the table's order.

Column: v1.xml-Table_1-Gene
Genes (15): CD247 CDK2AP1 DDX5 FADS1 FCER1G GADD45G MAP3K8 NCOR1 NDUFS5 NFKBIZ ORMDL3 RGS14 SP140 TMEM258 TNFRSF18
